Paper: PMC4095695
Source: Rummagene, which extracts columns of genes from supplementary tables. Genes are given as human symbols even where the study used another organism, and not in the table's order.

Column: cc13885.nxml--Cytokines
Genes (18): CCL27, CCL5, CXCL10, CXCL9, IL10, IL13, IL15, IL17A, IL2, IL3, IL4, IL5, IL6R, IL7, IL9, MIF, TNFSF10, VEGFA
